Paper: PMC4895727
Source: Rummagene, which extracts columns of genes from supplementary tables. Genes are given as human symbols even where the study used another organism, and not in the table's order.

Column: 12918_2015_250_MOESM3_ESM.xlsx-All-Unnamed_1
Genes (648): AAGAB, ABCA1, ABCD4, ABCG2, ABHD3, ACAT2, ACLY, ACO1, ACOT7, ACOX1, ACP2, ACSM5, ACTL6A, ACTL6B, ACTR10, ACTR1A, ACTR3B, ACVR1B, ADAM23, ADARB1, ADCY2, ADIPOR2, ADO, AGK, AHCYL1, AK4, AKR1A1, AKR1C1, ALDH1A3, ALDH1L1, ANAPC15, ANKMY2, ANP32B, APBA2, APOO, AQP1, AQP4, ARHGEF2, ARID5B, ARL4C, ARL4D, ARPC5L, ARPP19, ASAP2, ASL, ASS1, ATP1A2, ATP1B3, ATP2B1, ATP2B4, ATP5F1A, ATP5F1B, ATP5F1C, ATP5MC1, ATP5MG, ATP5MJ, ATP6V0E1, ATP6V1A, ATP6V1B2, ATP6V1D, ATP6V1E1, ATP8A2, ATRNL1, B3GALT2, B4GALNT1, B9D1, BACE2, BAG3, BASP1, BAZ1A, BAZ2B, BBS7, BBX, BCAR3, BCAS2, BCL6, BEX1, BEX3, BIN1, BLVRA, BTG1, BYSL, C12orf43, C2CD2, C2orf72, CA10, CA12, CA4, CACNA1D, CACNB1, CACNB3, CADM1, CALCOCO2, CAMSAP1, CAP2, CBFA2T2, CBS, CCK, CCKBR, CCND3, CD99, CDC123, CDC14B, CDC42, CDK5, CDS2, CEMIP, CFAP20, CGREF1, CHD7, CHKA, CHN1, CHPT1, CHST3, CIAPIN1, CISD1, CLCN4, CLK2, CLTC, CLU, CNN3, CNTNAP2, COA1, COPS4, COX5A, COX6A1, COX7A2, COXFA4, CRADD, CRB1, CRH, CRHBP, CRYBG3, CRYL1, CRYM, CSTB, CTBP2, CTTN, CYB561, CYP26B1, CYP2J2, DCTN2, DCXR, DDHD2, DDIT4, DDR1, DDX1, DENND2B, DEPDC5, DHRS3, DHRS7B, DIRAS2, DLD, DLGAP1, DNAJB1, DNAJB2, DSTN, DYNC1LI1, DYNLT1, DYNLT3, EBNA1BP2, ECHDC2, EDN1, EDN3, EEF1E1, EFEMP1, EGFR, EGR1, EGR3, EIF2B3, EIF3E, EIF3K, ENSA, ENTPD4, EOLA2, EPS15, ERCC1, ETS2, ETV5, EXOSC9, EXTL2, FABP3, FAM107A, FAM13B, FAM216A, FAM3C, FBLN5, FBXO42, FBXO9, FBXW7, FDPS, FEN1, FERMT2, FGF13, FGF22, FHL2, FKBP3, FNBP1, FOCAD, FOXO1, FRY, FRZB, FTH1, FTL, FYN, FZD5, GABARAPL1, GAP43, GGCX, GJA1, GLCE, GLMN, GLRX2, GMNN, GMPR, GNAL, GNAS, GNG12, GOLT1B, GOT1, GPRASP1, GRAMD1C, GRIN2C, GSTA4, GTF3A, GYS1, H3-3B, HAPLN2, HBQ1, HDAC1, HINT1, HMGB2, HNRNPA0, HPRT1, HR, HSPA8, HSPB1, HSPB3, IARS1, ICA1, ICAM2, ID4, IDH3A, IDS, IFITM1, IFITM2, IFITM3, IFT57, IGFBP6, IL17RB, IMMT, IQGAP1, IRAG2, IRGQ, ISLR, ITGB4, ITM2A, ITPRID2, ITSN1, JMJD6, JPT1, JUP, KBTBD4, KCNJ9, KCNK1, KCNK2, KCNS3, KCNV1, KDM5A, KIAA0930, KLC1, KLHDC2, KLHL21, KMT2A, LAMTOR5, LBH, LCMT1, LEPROT, LGALS3, LGALS8, LOXL2, LPCAT4, LPL, LRPPRC, LRRC1, LRRC17, LRRC8B, LRRN3, LYRM4, MACF1, MAD2L1BP, MAGEF1, MAGEH1, MAP2K4, MAPRE1, MAVS, MBNL1, MCOLN1, MCTS1, MDH1, MDH2, MED13L, MEF2A, MGST3, MICAL2, MKKS, MLLT11, MOAP1, MPPED2, MRPL15, MRPL16, MRPS15, MRPS22, MRPS27, MRPS33, MSL3, MSRA, MSRB2, MT1E, MT1F, MT1G, MT1H, MT1HL1, MT1M, MT1X, MT2A, MT3, MTCH2, MTCL1, MTF1, MXD4, MXI1, MYH9, MYL5, NACC2, NBEA, NDN, NDRG1, NDRG3, NDUFA9, NDUFAB1, NDUFB6, NDUFC2, NDUFS3, NECAB3, NECAP2, NEFL, NELL1, NEO1, NEUROD6, NFASC, NFU1, NIPA2, NIPBL, NME1, NMU, NNAT, NOL3, NOTCH2, NOVA1, NPAS3, NPM1, NPTN, NPTX2, NPY, NR4A2, NREP, NRXN3, NSF, NSG1, NSG2, NTRK2, NTSR2, NUMA1, NUP93, OAT, OBSL1, OLFM1, OPA1, OPCML, OPN3, OSBPL10, OXTR, P4HA1, PABPC1, PABPC3, PAH, PAIP2B, PALLD, PAM, PANK2, PARD3, PBXIP1, PCDHB6, PCMT1, PCSK2, PCTP, PDCD2, PDCD6, PDGFRB, PDLIM5, PENK, PER1, PFN2, PGAM1, PGK1, PHLDA2, PHLDB1, PHTF1, PIAS2, PIEZO1, PIK3R4, PINK1, PIR, PJA1, PLEKHB2, PLIN2, PLIN3, PLOD1, PLOD2, PLPP3, PLXDC1, PLXNB2, PNMA8A, PNN, PNOC, POLR3K, PON2, POP4, POP7, PPA1, PPA2, PPEF1, PPIA, PPL, PPM1A, PPME1, PPP2R2B, PPT1, PRDM4, PRKACB, PRKX, PRMT8, PRPS1, PRR4, PRSS16, PRSS3, PSMA5, PSMD1, PSMD7, PSME3, PSRC1, PTBP1, PTPRR, PTS, PTTG1IP, PVALB, PXN, R3HDM1, RAB2A, RAB5IF, RABEPK, RAD50, RALGDS, RARS1, RBL2, RCAN2, RECQL, REEP1, RERGL, RETREG2, RFK, RFTN1, RFX5, RGS4, RGS6, RGS7, RHOBTB3, RHOC, RMND5B, RNF114, RNFT2, ROBO3, RPH3A, RPL13A, RPL18, RPL28, RPLP1, RPS16, RPS19, RPS2, RPS6KA2, RRP8, RTN4, RYR3, S100A8, SAE1, SAMM50, SCG2, SCG5, SCIN, SCN1B, SCN3B, SCRG1, SDC4, SELENBP1, SEMA3G, SEMA6A, SEPHS2, SERF2, SERPINA3, SERPINI1, SH3GLB1, SHROOM2, SIDT2, SKIC8, SLA, SLC20A1, SLC25A12, SLC25A14, SLC25A15, SLC25A3, SLC25A44, SLC29A1, SLC30A3, SLC3A2, SLC6A8, SLCO1A2, SLCO2A1, SMARCD2, SMG1, SMPD3, SMTN, SMUG1, SMURF1, SMYD2, SMYD3, SNAP25, SNAPC5, SNN, SNRNP25, SNRNP70, SNU13, SNX10, SOX2, SOX9, SP100, SPINT2, SREBF1, SSPN, ST3GAL6, STAM, STAU2, STK24, STMN1, STOML2, STS, STXBP1, STXBP5L, SULF1, SUMO3, SURF2, SYNDIG1, SYNGR3, SYT1, TAC1, TASP1, TAX1BP3, TBC1D9, TGFB3, TGIF1, THOC7, TIMM17A, TIPARP, TJAP1, TM6SF1, TMBIM1, TMEM144, TMEM176A, TMEM176B, TMEM177, TMEM186, TMEM70, TNFAIP1, TNFRSF10B, TNFSF10, TNFSF13, TNNI3K, TNS1, TNS2, TOB2, TOPBP1, TPBG, TPGS2, TPM3, TPP1, TRA2A, TRAF4, TRIM14, TRIM37, TRMT61B, TSPAN13, TSPYL5, TTC28, TTLL4, TUBA1B, TUBB2A, TUBG2, TULP3, TXN, TXNIP, TYRP1, UBA5, UBE2B, UBE2D2, UBE2E3, UBE2N, UCHL5, UFL1, UQCRC2, UQCRFS1, UQCRH, URB1, URI1, UST, VDAC2, VEGFA, VGF, VSNL1, WASF2, WDR59, WFS1, WIPI1, WNK1, WSB2, YAP1, YBX3, ZCCHC24, ZFAND3, ZFP64, ZHX2, ZMAT4, ZMYM5, ZNF189, ZNF395, ZNF516, ZNF576, ZNHIT3

Column: 12918_2015_Article_250.nxml--Gene_symbol
Caption: the male group, we first identified 138 differentially expressed probe sets with a q-value <0.0**5**  Genes with altered expression in males with schizophrenia: upregulated probe setsPPAP2BRHOBTB3SOX9DDIT4MT1EPALLDFERMT2BBXunknownCD99GMNNH3F3BSCRG1CDC14BSASH1Unknown geneACOX1FAM38AMID1YAP1FYNPABPC1 /// RLIMPARD3
Genes (20): ACOX1, BBX, CD99, CDC14B, DDIT4, FERMT2, FYN, GMNN, H3-3B, MID1, MT1E, PALLD, PARD3, PIEZO1, PLPP3, RHOBTB3, SASH1, SCRG1, SOX9, YAP1
